Paper: PMC9505909
Gene lists read by software from the paper's tables and supplementary files (Rummagene). Names were converted to human gene symbols, whatever the organism studied; row order is not kept.

Column: Table4.xlsx-Sheet1-Common_elements_in_List_1_List_2
Caption: Click here for additional data file
Genes (37): AHSG, ALOX12, ANGPTL3, BARD1, BCAS1, BCL2A1, CIAO3, COPZ2, CRLF2, CYP24A1, DAZL, DYNC2I1, FBXL15, FOXA1, GABRA6, GYS2, LRP8, MCM3AP, MDM4, MMP17, MYRIP, NEFM, NKX2-8, OPRD1, P2RX7, PPP4R4, SLC38A12, SORCS3, SPICE1, SYP, TMEM156, TNFRSF11A, TTF2, TTK, UTF1, VASH2, ZNF124

Column: Table4.xlsx-Sheet1-Common_elements_in_List_2_List_3
Caption: Click here for additional data file
Genes (31): ADRB3, ANKRD2, BMPR1B, CCL22, CDIP1, CEP295, CSN1S1, DNA2, ENTPD2, HBB, HCRTR2, HROB, KCNK2, LGALS2, LSM14B, MNX1, NEUROD1, NPL, NTS, OR1D5, PAQR4, PNLIP, PRSS2, RAG1, SBF1, SLC5A12, SRY, STEAP4, THAP9, VRTN, ZNF184

Column: Table4.xlsx-Sheet1-Common_elements_in_List_1_List_3
Caption: Click here for additional data file
Genes (45): ABCA4, ABI3BP, ADGRG2, ALX3, ATP6V0A4, C2orf72, CACNA2D3, CBR3, CCDC144A, CHRM4, CUX2, CYP2C8, DIAPH3, ENTPD7, EPCIP, EPYC, FBXO24, FCGR1A, FEZF2, GATA3, GPR50, GSR, IL12B, JPH3, KCNAB2, KIR2DL3, KIR3DL1, KPNA5, KRT14, LMNB1, LTBR, MPHOSPH9, MTNR1A, NFE2, NUDT11, NUP188, OR5I1, OTC, OTULINL, PLS1, PLXNC1, RAB38, SYT12, THPO, TKFC

Column: fgene-13-946524.nxml--Unnamed_0
Caption: of the proteins (Figure 3B). The annotations of the 26 genes are presented in **Table 3**  Annotation of 26 key genesC5AR1CASRCCL21CHRM4CNR1CORTCXCL13EDN1EDN3GNRH2GNRHRGRM8HCRTR1HCRTR2MTNR1ANMBRNPY1RNTSNTSR1OPRD1OPRK1P2RY10P2RY6PPYTACR3XCR1
Genes (25): BARD1, BMPR1B, CCDC81, CDIP1, CSN1S1, CUX2, FCGR1A, GABRA6, JPH3, KIF23, KPNA5, KRT5, MATN3, MBL2, MDM4, MNX1, MTNR1A, NEUROD1, NPY1R, SLC5A12, TEX12, THAP9, TPH1, TRPM6, ZNF124

Column: fgene-13-946524.nxml--p-value
Genes (23): EMILIN2, ENTPD7, EPHX2, FBXL15, GABRA6, GSR, GTF3C5, LTBR, MDM4, MMP17, NPL, PARP11, RAG1, SLC15A3, SPANXB1, SPATA1, SRY, ST6GAL1, SUSD5, TRHDE, UBIAD1, VASH2, ZNRD2

Column: Table3.xlsx-3-vs-1_limma_Dif-row_names_tT
Caption: Click here for additional data file
Genes (193): ABCA4, ABI3BP, ADGRG2, ADPRM, ADRB3, AFAP1, AIM2, ALX3, ANKRD2, ANP32D, AP4M1, ATP6V0A4, B3GALT1, BAG4, BEST1, BMPR1B, BRCA2, BTK, C10orf95, C2orf72, CACNA2D3, CASP3, CASP5, CASR, CATSPERB, CBLN1, CBR3, CBX2, CCDC144A, CCDC81, CCL22, CCNA1, CDIP1, CDK5R1, CEP295, CHRM4, CHRNG, CLCN6, CLDN18, CLIP2, CNR1, CRABP1, CRYGB, CSN1S1, CST1, CUX2, CWH43, CYP2C8, DCPS, DEF6, DIAPH1, DIAPH3, DNA2, DNMT3L, E2F6, EMILIN2, ENTPD2, ENTPD7, EPCIP, EPYC, ESYT1, EZH2, FANCF, FBXO24, FCGR1A, FEZF2, FGF6, FRMD4B, GATA3, GEMIN6, GID4, GLP2R, GPR50, GRIN2D, GSR, GTF3C5, H2BC9, H4C1, HAAO, HACD3, HBB, HCRTR2, HOXA11, HOXA3, HRG, HROB, IBSP, IFNB1, IHH, IL12B, IL36RN, IL9, INSM1, JPH3, KBTBD4, KCNAB2, KCNK2, KIR2DL3, KIR3DL1, KIR3DS1, KLF8, KLHL29, KPNA5, KRT14, KRTAP1-1, L2HGDH, LAMP5, LGALS2, LILRB1, LIMD2, LMNB1, LSM14B, LTBR, LYPD3, MBL2, MFAP2, MNX1, MPHOSPH9, MTERF4, MTNR1A, NABP1, NEUROD1, NFE2, NMBR, NPL, NPPB, NR4A2, NRDE2, NRXN1, NTS, NUDT11, NUP188, OR1D5, OR5I1, OR7E24, OTC, OTULINL, PAQR4, PDLIM5, PLA2G2E, PLS1, PLXNB3, PLXNC1, PNLIP, POLH, POU4F1, PRAF2, PRSS2, RAB38, RAG1, RAPGEF3, RASA3, RDH16, RIPK1, SBF1, SCN9A, SH3BP1, SHANK1, SI, SLC17A4, SLC22A2, SLC4A2, SLC5A12, SOCS3, SRD5A1, SRY, STEAP4, SYCE1L, SYT12, TACR3, TAT, TCP11L1, THAP9, THPO, TIMP2, TKFC, TREH, TRPM6, TTPA, UPB1, USP20, UTP3, VGLL3, VRTN, WIF1, ZBED2, ZBTB22, ZNF184, ZNF460, ZNF571, ZNF667, ZNF835, ZNRD2

Column: Table7.xlsx-genemania-interactions-Gene_1
Caption: Click here for additional data file
Genes (43): ACKR4, C5AR1, CASR, CCL21, CCR7, CENPS-CORT, CNR1, CORT, CXCL13, CXCR5, EDN1, EDN2, EDNRB, GNRH1, GNRH2, GNRHR, GRM8, GRPR, HCRT, HCRTR1, HCRTR2, MTNR1A, MTNR1B, NMBR, NPY, NPY1R, NPY4R, NTSR1, NTSR2, OPRD1, OPRK1, P2RY10, P2RY6, PPY, PYY, SORT1, SST, SSTR2, TAC3, TACR3, XCL1, XCL2, XCR1

Column: Table7.xlsx-genemania-interactions-Gene_2
Caption: Click here for additional data file
Genes (42): ACKR4, C5AR1, CASR, CCL21, CCR7, CHRM4, CNR1, CORT, CXCL13, CXCR5, EDN1, EDN2, EDN3, GNRH2, GNRHR, GRM8, GRPR, HCRT, HCRTR1, HCRTR2, MTNR1A, MTNR1B, NMBR, NPY, NPY1R, NPY4R, NTS, NTSR1, NTSR2, OPRD1, OPRK1, P2RY10, P2RY6, PPY, PYY, SST, SSTR2, TAC3, TACR3, XCL1, XCL2, XCR1

Column: Table2.xlsx-3-vs-2_limma_Dif-row_names_tT
Caption: Click here for additional data file
Genes (166): ACTL7B, ADAMTS13, ADRB3, AHSG, ALDH3A1, ALK, ALOX12, AMHR2, ANGPTL3, ANKRD2, APOF, BARD1, BCAS1, BCL2A1, BICRA, BLZF1, BMPR1B, BTBD7, BYSL, CCL22, CD52, CDC42EP1, CDC45, CDIP1, CDKAL1, CEP295, CIAO3, CLCN2, COPZ2, CORT, CPSF1, CRLF2, CSN1S1, CTC1, CXCL13, CYP24A1, DAZL, DLG2, DNA2, DOCK2, DYNC2I1, EDN1, ELMO3, EN2, ENTPD2, ERC2, EXTL1, FAT2, FBXL15, FOXA1, FOXH1, GABRA6, GPRC5C, GRM8, GTF2E2, GYS2, HBB, HBD, HCRTR1, HCRTR2, HDAC7, HGD, HROB, HYAL3, IGFBP1, IL15RA, IL4, IRF2BP1, KCNC4, KCNG2, KCNK2, KCTD13, KLK7, LGALS2, LRP8, LSM14B, MAGEB3, MAP1LC3C, MATN3, MCM3AP, MCUB, MDM4, MMP17, MNX1, MTHFR, MYRIP, NACAD, NEFM, NEUROD1, NKX2-8, NPHP1, NPL, NRSN2, NTS, NUDT4, ODF2, ONECUT2, OPRD1, OR1D5, P2RX7, P2RY10, PAQR4, PCDHB8, PELI2, PEX16, PLEKHA1, PLXNA3, PNLIP, PPIL2, PPP4R4, PRC1, PRSS2, PRSS21, PSD, RAB8B, RAG1, RARS2, RAX, RBP3, RERGL, REXO4, RFX2, RHOH, ROM1, SBF1, SCN2B, SCRT1, SCTR, SEC24D, SKIL, SLC36A1, SLC38A12, SLC5A12, SMYD5, SNAPC2, SORCS3, SPAG5, SPANXB1, SPATA1, SPICE1, SRY, STEAP4, STMN2, SYCP2, SYP, TFF3, THAP9, TIGD6, TMEM156, TNFRSF11A, TNFSF11, TOR1AIP2, TRHDE, TSPAN8, TTF2, TTK, ULK4, USB1, USP29, UTF1, VASH2, VRTN, WT1, ZFP36, ZNF124, ZNF184

Column: Table1.xlsx-2-vs-1_limma_Dif-row_names_tT
Caption: Click here for additional data file
Genes (288): AAAS, ABCA4, ABI3BP, ACSBG1, ACSM1, ADAM12, ADARB2, ADGB, ADGRG2, AHSG, ALB, ALOX12, ALX3, ANGPTL3, ANKRD55, APOBR, ARHGEF28, ASIC2, ASTE1, ATP2B2, ATP6V0A4, AZU1, BAGE, BARD1, BATF, BCAS1, BCL2A1, BNC1, C2orf72, C5AR1, CA10, CACNA2D3, CBR3, CCAR2, CCDC144A, CCL21, CCN4, CD101, CD72, CDC20, CENPM, CHI3L1, CHIA, CHRM4, CIAO3, CLBA1, CLDN17, CLN6, CNTN5, COLEC10, COPZ2, CP, CPA4, CRIP1, CRLF2, CSRNP3, CST5, CTSG, CUBN, CUL9, CUX2, CYP24A1, CYP27A1, CYP2C8, DAZL, DCAKD, DEFA6, DGKB, DIAPH3, DKK1, DKK4, DNAH2, DOCK5, DYNC2I1, EDN3, EIF5A2, ENTPD7, EPCIP, EPHX2, EPYC, ERN2, ESR2, EXOC2, FABP1, FAM163A, FAP, FBXL15, FBXO24, FCGR1A, FETUB, FEZF2, FGF23, FHL5, FIRRM, FKBP8, FOXA1, FOXI1, GABRA6, GABRG2, GAD1, GAD2, GALNT6, GATA1, GATA3, GNA13, GNRH2, GNRHR, GP5, GPR20, GPR39, GPR50, GSR, GYS2, H3C8, H4C9, HNF4G, HOXD9, HS3ST1, IDUA, IGSF6, IL12B, IL13, IL19, IL1B, IL27RA, INHBA, INHBE, IQCH, IQGAP2, ITIH1, JPH3, KCNAB2, KCNC1, KHDC1L, KIF23, KIR2DL3, KIR3DL1, KPNA5, KRT14, KRT37, KRT5, KRTAP9-9, LECT2, LGALS13, LHX2, LILRA6, LIPF, LLGL1, LMNB1, LMOD1, LOXL2, LRP8, LRRC1, LTBR, MAG, MAGEA1, MAGEC3, MAGEL2, MAK, MAPKBP1, MBNL3, MCM3AP, MDM4, MEAK7, MIER2, MMP17, MPHOSPH9, MPZ, MRM1, MROH9, MTNR1A, MYF6, MYRIP, NCR1, NDUFAF7, NEFM, NFE2, NKX2-8, NLGN4X, NMNAT2, NPY1R, NR5A1, NTF3, NTSR1, NUDT11, NUP188, OLAH, OPRD1, OPRK1, OR12D2, OR2H1, OR52A1, OR5I1, OR7A10, OTC, OTULINL, P2RX7, P2RY6, PARP11, PAX2, PCDHGA8, PCNX2, PGS1, PLCB1, PLEKHG3, PLS1, PLXNC1, PPP4R4, PPY, PRSS16, PSG3, PTCH1, PTH2R, PTK7, PURG, PUS1, QPCT, QPRT, QSOX1, RAB38, RAD51, RAG2, RAPGEF4, RASGRP1, RBL1, RBM10, RFWD3, RGS17, RGS7, RIMBP2, RND1, S100A2, SIGLEC7, SLC10A1, SLC15A3, SLC22A1, SLC25A21, SLC29A3, SLC38A12, SLC9A5, SLC9A7, SLITRK5, SLURP1, SORCS3, SP1, SPAG4, SPATA6L, SPICE1, SPINK4, SSX1, ST6GAL1, ST8SIA2, STAP1, SUSD5, SYN1, SYP, SYT12, TAF13, TBC1D22B, TBCD, TEX12, TG, THPO, TKFC, TMEM127, TMEM156, TNFRSF10D, TNFRSF11A, TNS1, TOLLIP, TP53I11, TPH1, TRPM1, TTF2, TTK, TTR, TXLNA, UBIAD1, UCP1, UNC5C, UTF1, VASH2, WNT16, WNT4, XCR1, YJU2, ZNF124, ZNF443
